Paper: PMC11761495
Source: Rummagene, which extracts columns of genes from supplementary tables. Genes are given as human symbols even where the study used another organism, and not in the table's order.

Column: 41420_2025_2301_MOESM3_ESM.docx-0-Gene_ID
Genes (38): CRY1, ANK1, RASGRF1, MGST1, TIMP2, SLC4A7, SUGP2, ITGA3, LIMCH1, BIRC3, SBNO2, CELF2, CCDC85A, MAP2K3, BCAS1, GPRC5A, CX3CL1, FAS, REXO5, FUT8, MSMO1, DAPK2, MAP3K14, PRSS22, ATP2B4, RELT, LAMA3, IL1R1, MCF2L2, TNFRSF1B, ANLN, CYP24A1, KITLG, PSD, DCBLD2, CDK14, ERCC1, TNFRSF12A

Column: 41420_2025_2301_MOESM3_ESM.docx-0-Gene_Name
Genes (37): FUT8, TIMP2, ANK1, IL1R1, CDK14, CRY1, PSD, ITGA3, FAS, DCBLD2, MCF2L2, MAP2K3, TNFRSF1B, GPRC5A, SBNO2, BIRC3, PRSS22, CCDC85A, MAP3K14, BCAS1, LAMA3, SLC4A7, RASGRF1, MSMO1, SUGP2, CELF2, ATP2B4, LIMCH1, TNFRSF1A, CYP24A1, MGST1, RELT, CX3CL1, DAPK2, KITLG, ERCC1, ANLN

Column: 41420_2025_2301_MOESM3_ESM.docx-1-ENSG00000065618; 41420_2025_2301_MOESM3_ESM.docx-1-COL17A1
Genes (42): SERTAD4, FDFT1, TMEM40, MOV10L1, ALPK1, GTSE1, EZR, SLC26A4, EFR3B, DNAJA1, IKBKG, ST6GALNAC2, POLD3, PITPNM3, MGLL, MAST2, ORC6, TMEM38A, IRAG1, WDR76, RAPGEF3, ADAM11, SPAG5, UBE2T, TGM1, G2E3, IDI1, TPX2, PITPNM2, AURKA, JAK2, KCNAB2, CASS4, RAD54L, NGEF, ITGB5, PXN, SCARF1, DRD4, STK10, NAV3, WDR62

Column: 41420_2025_2301_MOESM3_ESM.docx-2-ENSG00000099194; 41420_2025_2301_MOESM3_ESM.docx-2-SCD
Genes (42): HSD3B7, GINS1, CYTH4, PTPRS, SQLE, SEC14L2, VGLL1, PYGL, CA2, SYTL4, FOXF1, CORO2B, TIMP3, STK3, DKKL1, CDKL1, DGKH, VRK1, SMPD3, PLAT, CD37, SUSD2, LIPG, PPP1R13L, DENND3, KCND1, CADM4, CEP152, BDKRB1, SH3BP1, MSLN, ZFYVE21, SLCO4A1, SPAG1, ASF1B, KCNN4, APOL1, SMG9, MID1, CCL22, IL4I1, CMC2

Column: 41420_2025_2301_MOESM3_ESM.docx-3-ENSG00000105808
Genes (39): VSIR, JHY, MDFI, SCNN1A, RELA, ST3GAL4, ACTA2, MDGA1, MET, CAV2, ST3GAL5, GUCA1B, MMD, IKBKB, ALDOC, CAV1, AGFG2, PPARD, COQ10B, CAPRIN2, ICAM2, EVA1A, DKK1, TAB1, UBE2S, TENT5A, ALDH3A1, HMGCS1, HSPE1, CCND1, KIF20A, TTK, ITGB6, NAMPT, SMC4, RBM24, KIAA1549L, IL1R1, THBS4

Column: 41420_2025_2301_MOESM3_ESM.docx-3-RASA4
Genes (42): ST3GAL4, AGFG2, HMGCS1, KIF20A, EVA1A, CAV2, COQ10B, CAPRIN2, VSIR, CDCA3, UBE2S, NAMPT, GNB3, JHY, CAV1, GUCA1B, MDGA1, ALDOC, ACTA2, DKK1, ICAM2, ALDH3A1, TAB1, CCND1, ELK3, IKBKB, PPARD, TENT5A, MDFI, THBS4, MET, RELA, IL1R1, MMD, SMC4, SCNN1A, ITGB6, KIAA1549L, TTK, ST3GAL5, HSPE1, RBM24

Column: 41420_2025_2301_MOESM3_ESM.docx-4-ENSG00000115641; 41420_2025_2301_MOESM3_ESM.docx-4-FHL2
Genes (42): SGK1, ARAP3, POLR1G, PHF19, CIT, IFIT3, CENPK, PLAU, CTNNAL1, F3, GDA, C4BPB, CKS2, NUDCD1, CDC20, MAP7D1, CLU, ACAT2, HSPH1, B4GALT6, GPR68, MLPH, ACSL3, CCDC77, KIF14, CD274, RND3, PADI2, HJURP, ACYP1, NEK2, DUSP4, CCRL2, GBP3, KCNC4, RALGPS2, ABCG2, IRAK1, CALD1, ARTN, CDK2, NPPB

Column: 41420_2025_2301_MOESM3_ESM.docx-5-ENSG00000125148; 41420_2025_2301_MOESM3_ESM.docx-5-MT2A
Genes (42): GFPT2, SIX1, DLGAP5, BCL2L12, SNRPA1, SRRM1, TUBG1, HAPLN2, CHTF18, ADORA2A, ITGB4, MCM8, ANO1, LAMA5, AKAP12, CD68, EDN2, STRIP2, CDKN2D, ARHGEF6, PLAAT4, C1QL1, ACSS2, APOL3, GRPR, PODXL, LDLR, CPA4, ZNF341, TNS4, PTPRE, HELZ2, THOC6, AOC2, PPARG, KNSTRN, A4GALT, MTSS2, CEP85, DCLK1, RNF112, LIF

Column: 41420_2025_2301_MOESM3_ESM.docx-6-ENSG00000134013
Genes (42): CCDC146, IL15RA, CPM, BHLHE40, DUSP5, IL1RN, TRIM29, CHST5, FXYD6, CCNB1, ESPL1, PSRC1, ADAM19, BCAR3, TFAP2A, CPEB2, DDX60, NT5E, LRRC8A, PAQR5, SLC37A2, ITPKA, BICDL1, C9orf40, ETS1, GCOM1, KIF23, EDAR, CKAP2, EMP1, FGFBP1, ARHGAP29, ALPK3, KCNK1, LMO7, DYSF, GALNT5, CCN3, TUBGCP4, UACA, TEC, PRRG4

Column: 41420_2025_2301_MOESM3_ESM.docx-6-LOXL2
Genes (41): C9orf40, EMP1, LRRC8A, DYSF, IL15RA, PAQR5, ALPK3, ITPKA, DDX60, ETS1, TFAP2A, EDAR, LMO7, CPM, FGFBP1, CCNB1, CCDC146, TEC, DUSP5, ADAM19, CHST5, SLC37A2, KCNK1, ARHGAP29, ESPL1, TUBGCP4, CKAP2, CPEB2, KIF23, BICDL1, PRRG4, FXYD6, GALNT5, GCOM1, BHLHE40, NT5E, UACA, IL1RN, PSRC1, TRIM29, BCAR3

Column: 41420_2025_2301_MOESM3_ESM.docx-7-ENSG00000138180; 41420_2025_2301_MOESM3_ESM.docx-7-CEP55
Genes (42): CCN1, ZGRF1, PLCE1, ARHGAP24, MALL, HSPG2, DIAPH3, BARD1, KIFC3, FRMD6, TAMM41, KIF2C, NTN5, CDAN1, DUSP10, EMP3, EPHA2, ADAMTS14, TINAGL1, NAAA, CACNG8, TMOD3, NLRC5, GRB7, KIF20B, MAP3K6, NUF2, ANXA3, DTL, DNA2, SEMA7A, GAS2L3, ITGAX, FBLN7, ECM1, ATP1B1, TOB1, TMEM91, PADI1, ITGA10, NPC1, TPM1

Column: 41420_2025_2301_MOESM3_ESM.docx-8-ENSG00000144821; 41420_2025_2301_MOESM3_ESM.docx-8-MYH15
Genes (42): PTGES, GNRH1, DGKE, SYCP2L, INPP1, INO80C, PLAC8, RASGEF1C, MTCL2, TAGLN, PSD2, ANKRD1, HAUS6, SPC25, IL2RG, NMT2, PM20D2, TNFRSF21, LGI4, MUC4, INPP5E, LYAR, ADGRF1, CRIM1, RASGRP3, TMEM236, NCEH1, TMEM44, TM4SF19, PROSER2, ADIRF, GRIK4, CMIP, PLK2, ZEB1, ABTB3, IL18, NCAPG2, ZNF185, CCNA2, PRDM8, JPH2

Column: 41420_2025_2301_MOESM3_ESM.docx-9-ENSG00000154102
Genes (41): GRAMD2B, SAXO4, NPR2, C2CD2, FDPS, GRIN2C, MSX1, CHAF1B, TMPRSS3, ATAD2, PAXBP1, BACH1, ITGB2, DONSON, OLFML2B, ANKLE1, BNIPL, ELK4, LYPD5, DHRS3, SH3RF1, SANBR, PROM2, FAM131B, FBXO27, ANKRD9, PABIR3, DNAJB4, VPS26C, MEGF6, IER5, PGCKA1, BUB1B, DIP2A, LRP8, PDLIM5, UBASH3B, PABIR2, INHBB, MIS18A, WNT4

Column: 41420_2025_2301_MOESM3_ESM.docx-9-C16orf74
Genes (42): ANKRD9, C2CD2, INHBB, ATAD2, FAM131B, TMEM171, WNT4, ITGB2, DHRS3, PABIR3, BACH1, DIP2A, MSX1, VPS26C, GRAMD2B, CHAF1B, OLFML2B, PAXBP1, MEGF6, LYPD5, NPR2, TMPRSS3, FDPS, SAXO4, LRP8, BNIPL, MIS18A, GRIN2C, SH3RF1, DNAJB4, DONSON, PGCKA1, UBASH3B, ANKLE1, SANBR, ELK4, PABIR2, BUB1B, PROM2, IER5, PDLIM5, FBXO27

Column: 41420_2025_2301_MOESM3_ESM.docx-10-ENSG00000163171; 41420_2025_2301_MOESM3_ESM.docx-10-CDC42EP3
Genes (42): MSS51, UGT1A6, NOS3, ZNF367, FBN1, C18orf54, DRC10, SMAD3, GEM, KIF7, PTTG1, MAD2L1, CSF2, MESP1, PBX3, CIP2A, NAV2, PKD1L2, TERT, ANTXR2, NYAP1, BEAN1, HMGB2, RFC4, SUN3, SGO2, EVA1C, ANKRD33B, ANKRD2, AGBL2, BTNL9, DLC1, AMOTL1, PLK1, AQP3, PLIN1, NIPAL1, E2F7, MICALL2, SYTL3, SLC9B2, CLMP

Column: 41420_2025_2301_MOESM3_ESM.docx-11-ENSG00000167191; 41420_2025_2301_MOESM3_ESM.docx-11-GPRC5B
Genes (42): APEX2, CHUK, KLK7, BUB1, ZNF83, LDLRAD4, BCL2L1, RAB3B, TMEM68, SH3TC2, MT1E, POLH, CDK1, PTGER4, CKAP2L, PHYHIP, RASA4B, PBK, FEZ2, SHOX2, MGAT5B, GPR37L1, SERINC2, MTSS1, LDB2, RIPK1, TRAF6, KRT15, PTAFR, MINAR1, NLGN2, KYAT1, ESCO2, PSCA, SCARA3, KCTD5, TRADD, FASN, KRT13, PCSK9, LY6D, DUS2

Column: 41420_2025_2301_MOESM3_ESM.docx-12-ENSG00000171790
Genes (40): MYEOV, NR2F1, CRYBG2, HOXC5, BANF1, CST6, PPIH, CLCF1, CSPG4, MMRN2, CALB2, ABLIM3, PHYHD1, EIF1AD, MALT1, FOXL1, B3GNT4, QTGAL, FOSL1, HEG1, RTTN, FRMD3, SNCG, LRRC20, SAA1, TUBB6, SPHK1, LPCAT4, DRAP1, CYP4F11, MARCHF3, DHCR7, CCDC106, HSD11B2, EXO1, SFN, C11orf68, UBE2C, ATAD5, GNG7

Column: 41420_2025_2301_MOESM3_ESM.docx-12-SLFNL1
Genes (39): PPIH, B3GNT4, CRYBG2, CYP4F11, DHCR7, MALT1, SNCG, LPCAT4, CST6, TUBB6, FOXL1, CLCF1, FOSL1, BANF1, NR2F1, UBE2C, CSPG4, RTTN, PHYHD1, HOXC5, CALB2, C11orf68, ABLIM3, LRRC20, EXO1, ATAD5, FRMD3, CCDC106, HSD11B2, SPHK1, SAA1, MMRN2, MYEOV, EIF1AD, QTGAL, DRAP1, GNG7, HEG1, SFN

Column: 41420_2025_2301_MOESM3_ESM.docx-13-ENSG00000176697; 41420_2025_2301_MOESM3_ESM.docx-13-BDNF
Genes (42): HIC1, ERFE, DSCAML1, ALDH1A3, ZBED2, S1PR5, C1orf116, SMTN, HOXB4, TACSTD2, GCNT4, GALNT9, ALS2CL, DDX60L, HTR1D, APOBEC3B, GPR3, TTC32, AIFM3, RP1L1, AURKB, DNHD1, UBA7, MAGEB17, YOD1, CAVIN1, GJC1, MROH7, C1QTNF12, OXTR, LCORL, GATA2, PCED1B, RGS6, IQGAP3, KPNA2, TYMS, LCK, BRICD5, GGN, ATG9B, C1S

Column: 41420_2025_2301_MOESM3_ESM.docx-14-ENSG00000184371
Genes (42): DNAH14, PLEKHN1, INSIG1, KIF18B, CGB7, BCAM, INKA1, SPRED3, WNT7B, SOCS3, MYBL1, CCDC9B, THSD4, MYO18A, SUMO3, GJB3, GJB4, NWD1, ZC3H6, MESP2, CYP4F3, SH2D5, SMIM29, MITF, S100A3, BRI3BP, SPIN4, NANOS1, LOC400499, GJB5, RUMY2, FAM25A, TUBB4B, CXorf38, CDCA2, ATP2A1, LPAR5, ERCC6L, TRPV2, EXD3, SPACDR, KNTC1

Column: 41420_2025_2301_MOESM3_ESM.docx-14-CSF1
Genes (41): S100A3, MITF, TUBB4B, BCAM, GJB5, CDCA2, DNAH14, KIF18B, INKA1, NWD1, CYP4F3, SPIN4, SMIM29, TRPV2, GJB3, SUMO3, FAM25A, ERCC6L, WNT7B, SH2D5, ATP2A1, SPRED3, ZC3H6, PLEKHN1, CCDC9B, SOCS3, BRI3BP, RUMY2, INSIG1, EXD3, LPAR5, NANOS1, KNTC1, CXorf38, THSD4, MYBL1, MYO18A, GJB4, CGB7, SPACDR, MESP2

Column: 41420_2025_2301_MOESM3_ESM.docx-15-ENSG00000196550
Genes (37): SYT15, SAP25, TGM2, COL13A1, LPAR1, ACSL5, NT5M, RAB12, HRH1, KRTAP2-3, FAM216A, S100A2, TXNRD1, SPG7, CHSY3, SERPINB5, PRC1, OXCT2, ALPK2, CCHCR1, CAPN8, GRK5, PHETA1, ARHGAP11A, POU5F1, PSMB10, HOXA4, KRTAP3-1, TMEM229B, SVIP, CRLF2, WDHD1, GPX3, CYSRT1, STK39, SLC5A3, ADARB1

Column: 41420_2025_2301_MOESM3_ESM.docx-15-FAM72A
Genes (42): RAB12, SYT15, CYSRT1, HRH1, SLC5A3, CRLF2, TMEM229B, POU5F1, FAM216A, GPX3, PRC1, MT-ND5, ALPK2, KRTAP3-1, TUBB3, COL13A1, SPG7, PSMB10, ACSL5, SAP25, HOXA4, MT-ND6, LPAR1, TAPBP, CAPN8, SVIP, ARHGAP11A, WDHD1, PHETA1, SERPINB5, S100A2, CHSY3, TXNRD1, STK39, TGM2, CCHCR1, HLA-B, ADARB1, KRTAP2-3, OXCT2, GRK5, NT5M

Column: 41420_2025_2301_MOESM3_ESM.docx-16-ENSG00000213199
Genes (31): NAA80, OR2W3, CCDC71L, RUMY4, EML6, CFAP298-TCP10L, C17orf67, MRPS6, TREX1, CDK3, TRIM34, PMF1-BGLAP, TRNP1, SBK3, HAUS7, STRC, MYZAP, CLDN9, APOBEC3G, TMEM158, ANXA8L1, SIPA1, PDXP, PLCXD2, APOBEC3D, ZNF488, APOL6, CD302, ANXA8, XKR9, ARHGEF28

Column: 41420_2025_2301_MOESM3_ESM.docx-16-ASIC3
Genes (35): SBK3, MRPS6, PMF1-BGLAP, PDXP, APOL6, RUMY4, CLDN9, ZNF488, STRC, CDK3, CD302, PALM2AKAP2, HAUS7, HLA-B, APOBEC3D, HSPA1B, TMEM158, APOBEC3G, PPT2, CCDC71L, ANXA8, TRIM34, XKR9, EML6, OR2W3, SIPA1, TNXB, ARHGEF28, PLCXD2, ANXA8L1, TRNP1, C17orf67, TREX1, IQCJ-SCHIP1, MYZAP

Column: 41420_2025_2301_MOESM3_ESM.docx-17-ENSG00000265972
Genes (6): RDM1, LOC102724428, MMP28, ACACA, RASSF5, SYT15B

Column: 41420_2025_2301_MOESM3_ESM.docx-17-TXNIP
Genes (6): RASSF5, MMP28, TREX1, SYT15, RDM1, ACACA
